Paper: PMC2848993
Gene lists read by software from the paper's tables and supplementary files (Rummagene). Names were converted to human gene symbols, whatever the organism studied; row order is not kept.

Column: tan0075-0291.nxml--Name
Caption: each locus assigned with official names as of 31st December 2009 is given in **Table 13**  Numbers of alleles with official names at each locus by 31st December 2009HLA-AHLA-BHLA-CHLA-EHLA-FHLA-GHLA-DRAHLA-DRB1HLA-DRB2HLA-DRB3HLA-DRB4HLA-DRB5HLA-DRB6HLA-DRB7HLA-DRB8HLA-DRB9HLA-DQA1HLA-DQB1HLA-DPA1HLA-DPB1HLA-DOAHLA-DOBHLA-DMAHLA-DMBTAP1TAP2MICAMICB
Genes (29): HLA-DRB4 HLA-DQA1 HLA-DRB5 HLA-DQB2 TAP2 HLA-C HLA-DPA1 HLA-DQB1 HLA-DOA HLA-G HLA-E HFE HLA-DRA HLA-DPB1 HLA-DOB MICB HLA-A HLA-DMA PSMB9 HLA-DMB MICA HLA-DRB3 TAP1 HLA-DQA2 HLA-DQB3 HLA-F HLA-B HLA-DRB1 PSMB8

Column: tan0075-0291.nxml--Locus
Genes (23): HLA-DPB1 HLA-E HLA-DRB4 HLA-DRB1 HLA-DPA1 HLA-C HLA-DQB1 TAP1 TAP2 MICB HLA-A HLA-G HLA-DMB HLA-DOB MICA HLA-F HLA-DRB5 HLA-DQA1 HLA-DRA HLA-DRB3 HLA-DOA HLA-DMA HLA-B
